Paper: PMC11226412
Source: Rummagene, which extracts columns of genes from supplementary tables. Genes are given as human symbols even where the study used another organism, and not in the table's order.

Column: CNS-30-e14812.nxml-TABLE_2-ID
Genes (8): CNOT9, GGNBP2, GPX3, RANBP10, USP35, MYO19, C9orf72, TMEM175
